Paper: PMC11471787
Source: Rummagene, which extracts columns of genes from supplementary tables. Genes are given as human symbols even where the study used another organism, and not in the table's order.

Column: 41598_2024_Article_75816.nxml-Table_2-Nearest_Gene
Genes (7): ACAD10 ATXN2 PRLR ERBB3 FSHB FTO PPARG
